Paper: PMC13807208
Gene lists read by software from the paper's tables and supplementary files (Rummagene). Names were converted to human gene symbols, whatever the organism studied; row order is not kept.

Column: v1.xml-Table_A1-Statin
Genes (19): ABCC2, CYP3A4, EYS, ABCG2, UGT1A1, GATM, CACNA1S, LILRB5, HLA-DRB1, COQ2, CYP2D6, CYP2C19, CYP3A5, ABCB1, RYR1, RYR2, VDR, CYP2C9, TMEM9

Column: v1.xml-Table_A2-Statin; v1.xml-Table_2-Statin
Genes (5): UGT1A1, ABCG2, CYP3A5, SLCO1B1, CYP3A7
